Paper: PMC11775413
Source: Rummagene, which extracts columns of genes from supplementary tables. Genes are given as human symbols even where the study used another organism, and not in the table's order.

Column: JEO2-12-e70156-s002.docx-0-Table_S1_Genetic_polymorphisms_included_in_the_study
Genes (27): SMAD4 AQP1 TIMP3 TNF CAT GDF5 TCF7L2 TNC COL1A1 NEDD4 IL6 CRP IL6R NOS3 COL5A1 VEGFA ADAM33 MMP3 SOD2 TP53 ACE HIF1A BMP4 ADRB3 CASP8 IGF2 CCN2
